Paper: PMC9281477
Gene lists read by software from the paper's tables and supplementary files (Rummagene). Names were converted to human gene symbols, whatever the organism studied; row order is not kept.

Column: Table_1.xlsx-TPM_counts_heat_maps-Gene_name
Caption: gene expression profiles. Details of genes included in the heat map, are shown in **Supplemental File 1**  Raw data used for RNA-seq analysis. (Sheet1) Total transcript per million (TPM) count data of pseudoalignments for bovine abomasal tissue, bovine abomasal organoids, bovine ileal crypts and bovine ileal organoids. (Sheet2) TPM data used for individual heat maps. (Sheet3) TPM of the top 50 differentially expressed genes between bovine abomasum tissue and bovine abomasal organoids. (Sheet4) TPM of the top 50 differentially expressed genes between bovine abomasum tissue, abomasal organoids, ileal crypts and ileal organoids  Click here for additional data file
Genes (146): ACKR3, ADAM17, AFP, AGR2, AHNAK, AQP4, ARAF, AREG, ATP4A, BMI1, BMP4, BMX, C2CD4B, CCK, CCKBR, CCL17, CCL2, CCL20, CCL22, CCL24, CD207, CDH1, CDKN1C, CHGA, CHGB, CISH, CLDN1, CLDN12, CLDN15, CLDN2, CLDN3, CLDN4, CLDN5, CLDN7, CLEC4A, CNST, CSF2, CSF3, CXCL16, DCLK1, DEFB4A, DSC2, DSG1, DSG2, DUOX1, DUOX2, EVPL, F11R, FABP3, FGF10, FGF20, GCG, GFI1B, GHRL, GJA1, GJA4, GJB1, GJB2, GJB3, GJB4, GKN2, HBEGF, HDC, HES1, HRH2, ICAM1, IFIT3, IFNGR1, IL10, IL17RB, IL18BP, IL19, IL1A, IL21R, IL25, IL27RA, IL4I1, IRAG2, JAM2, JCHAIN, JUP, KCNQ1, KLF4, KRT23, KRT7, KRT8, LGR5, LRIG1, LTBP2, LTC4S, MAP2, MKI67, MUC1, MUC2, MUC5AC, MUC6, MX1, NEUROG3, NTS, OCLN, OLFM4, PAX4, PGA5, PGC, PLCG2, POU2F3, PTGS1, REG4, RESP18, S100A10, S100A5, SAMD9, SCG3, SCGN, SELE, SELL, SELP, SERPINA1, SHH, SLC16A7, SST, SYNE2, SYTL2, TFF1, TFF2, TGFBI, TJP2, TLR10, TLR2, TLR3, TLR4, TLR5, TLR6, TLR7, TLR9, TMSB15B, TNF, TNFRSF13C, TNFRSF18, TNFRSF1B, TNFRSF25, TPH1, TRPM5, UCN3, VGF, VPREB1

Column: Table_1.xlsx-Top_50_DEG_Abomasum-Unnamed_4
Genes (35): ACTA2, ATP4A, ATP4B, ATP6V1G3, CBLIF, CD40LG, CD74, CHGA, CLIC6, COL3A1, CXCL14, GHRL, GKN1, GKN2, IGFBP3, IGLL1, ISG15, JCHAIN, KCNE2, MAL, MUC5AC, MUCL3, PDIA2, PGA5, PGC, PHGR1, RPS9, SLC5A5, SPARC, SST, TF, TFF1, TFF2, TMBIM6, TNNI3
